Paper: PMC4204118
Gene lists read by software from the paper's tables and supplementary files (Rummagene). Names were converted to human gene symbols, whatever the organism studied; row order is not kept.

Column: 1753-6561-8-S4-O6.nxml--Target
Caption: FDA for the treatment of a variety of solid tumors and hematological malignancies (Table **1**)  Monoclonal antibodies approved for clinical use in oncologyEGFRCD20HER2CD52VEGFACTLA-4RANK LigandCD30CD33
Genes (7): CD33, CD52, CTLA4, EGFR, ERBB2, TNFRSF8, VEGFA
